Gene lists read by software from the paper's tables and supplementary files (Rummagene). Names were converted to human gene symbols, whatever the organism studied; row order is not kept.

Genes (1649): QDPR, MAGI2, DBH, NRXN2, AHCY, SNX3, AKR1B1, SLC28A3, NT5C2, SI, SLC25A15, TAL1, DLGAP2, DNM3, MMP2, REN, RPL7A, PPP3R1, AKAP13, PLG, P3H1, SPAG9, SLC25A2, CHRNA9, DARS1, ACOX1, PRKAB1, CHEK2, NARS1, BMP6, WNT10B, CBR1, CFTR, ALDH5A1, ARG2, SIRT1, SRC, ARG1, KLHL3, KANK2, PPARGC1B, SLC23A1, PIM1, SLC7A1, MYO5A, GOPC, SLC22A6, CKB, PRDM8, SLC13A4, CYBA, PDGFA, GJD4, CYP1A1, SLC18A3, SEC14L2, NUDT12, KLF4, ETFDH, MCCC1, POLA2, TLR3, SELE, GGT5, ALOXE3, THBD, BCL10, RDH13, ABCC2, HK2, KCND1, ADRA1D, TRIB1, GRIA4, KCNH2, CCL2, TLR7, OCA2, SLC9A6, FGF23, HSD17B8, CNST, CAT, SCN4A, P3H2, CDK2, LEF1, PIK3AP1, NOS3, MAPK8, CTSH, RDH12, ACSL1, FER, SARDH, TCEAL7, NR1H3, STIM2, HMBS, PDE1B, ABR, SCD, DECR2, ATM, CKM, NGFR, AVP, NUDT16, NLGN1, FNTA, CYP17A1, SEMA4D, MAP3K7, GC, IRAK4, SLC29A1, DPYS, RDH5, CTRB1, CACNG3, HSPB1, OGG1, FADD, CHRM5, ZNF536, ERO1B, AZIN1, RRM2, GNAT3, DAB2, RYR2, RYR3, SFXN5, HCN2, P2RY1, ADAM8, SPI1, RACK1, RAB8B, MUC2, HIPK2, ZFP42, CYP19A1, NOS1AP, INSR, FGFR1, ANK3, RNASE2, ANGPT1, RNASE3, GABRA2, PF4, ABCF1, PAX5, ATP1B1, KCNH6, AGMAT, PPP1R9B, AKAP5, P4HB, STX3, HSD17B7, IMPDH1, KCNA3, KCNB2, FCER2, LPCAT1, FMR1, CUBN, ESR1, TADA2B, CASP8, FAS, SLC1A6, CHRM3, FKBP1A, PCNA, AGTR1, CTPS1, GHRH, PDE4D, KDM1A, SMO, SRD5A2, PLCG2, BDKRB2, RXFP4, APOA2, SLCO1B1, C5AR1, DLX5, GHRL, AREG, HMOX1, HRH4, TNFRSF10A, FKBP1B, SDHD, THRA, LTA4H, CREB3, GATA3, DARS2, SLC5A12, CALY, PKD2, VARS1, GABRA4, SLC25A13, SNAI2, TOX3, ASPA, CREG1, PAX7, NOD2, ADH1C, AHR, ADORA3, NOX1, KLF5, PLOD3, BLM, GPX1, PRSS1, GLRA1, HELLS, CTNNB1, COLGALT2, COPG1, PIK3R1, LONP1, PDE1A, CALCA, ATP8A2, KGD4, GPR143, RAPGEF2, PARK7, APLP1, AOC3, ATP1A3, JMJD6, LIPT1, FDXR, CASP9, GCAT, OXA1L, SLC32A1, RPS6KB1, NEFH, MCCC2, SLC22A3, ADRB3, CASQ1, AGXT2, ALDH1A1, KCNC2, BBOX1, CETN2, ADH7, DBT, CCL5, HTR3D, TPM1, NFKB2, POLE3, ABCA1, PTGER2, EPHB1, NPR2, SLC22A2, POLE2, DLG1, UBIAD1, BCAT2, ACADS, ALDH1B1, HTR2B, GSK3A, SCNN1D, CALB1, ESRRG, FOXL2, PPARGC1A, GCSH, CPS1, STAT5A, TKT, TREM1, AKR1D1, GJA1, NRP1, OPN3, CD40, KCNC1, SLPI, COQ3, STUB1, SYT1, XCL1, GUK1, VCP, SLCO1B3, CRHR2, FOLR2, ENPP6, ALAS1, AIF1, RAD51, AK9, SLC6A2, KCNJ9, PNP, TRPV4, ANXA13, FBLN1, PLD1, BCL2, FECH, SLC25A10, CDC25B, ROCK2, GNA15, PHOSPHO1, NPY5R, RNASE8, CYB5R1, KCNA5, KCNE5, IL34, ALDH3A1, FEZF2, PTGES, CLTRN, EBAG9, NODAL, POU4F3, COG3, SLITRK6, SCT, LHCGR, GPX7, SCN1B, KCNIP2, NRXN3, NCOA3, CHRNA2, MLNR, DDIT3, TAS1R2, HSD11B1, GRIN2A, TAS1R3, THNSL1, PRLR, GLRA2, BCL2L11, GPR18, DNAJC14, EPHA4, CD74, ASCL1, ADAP2, MMAB, CACNA1A, ACACA, MTAP, NACA, PDE1C, SCN10A, PAWR, WDR77, GIPC1, SCD5, ASS1, SCN8A, EP300, GLDC, KCNJ1, GLUL, CBR3, SLC13A1, GOT1, PBDC1, EGLN1, GNAI2, RBP3, FABP2, COX6A2, SALL1, VDAC3, ACE, RNASE1, ADCY2, YWHAE, ALDH7A1, CHD6, ITPR1, AKR1C2, CYP39A1, ARHGEF2, CYP11B2, CHRM2, F2, ATP1A2, GCG, UHRF2, SNAI1, PAM, ATP2B4, SRI, ALDH9A1, SNW1, PIK3R6, XBP1, CCND1, SLC24A2, BCKDK, FGFR2, PRKCD, SLC6A4, APRT, MMAA, IGFBP3, CYP4B1, MGMT, CXCL2, ZPR1, FADS2, SRD5A1, POLA1, KCNK4, POMC, SCN5A, FAM177B, GPRASP2, MMACHC, MCM3, CD36, GPT, HMGCS1, CNR2, QRICH2, SCNN1G, DHRS3, PDE8B, HRH2, PLCB1, PNPLA2, SIX3, CD34, PPP1R15A, NARS2, NFATC1, ADRB1, PECR, KCNK1, CALCOCO2, SPX, KCNMA1, SLC22A1, TBR1, AHSA1, NPR1, TAC4, SLC7A7, NDRG2, NCOA2, TIMM50, GOT2, SRD5A3, VEGFA, ADA, ALKBH2, KCND2, SIX4, EPM2A, CYP24A1, EIF6, RXRA, ITPA, HYAL2, F2RL1, G6PD, P4HA1, ELOVL3, CERS1, PIK3CG, NMUR2, RUNX1T1, HTT, COX5A, DRD1, RELA, TRDMT1, CDH3, P2RX3, GSTP1, CHRM4, ELOVL4, BRCA1, PTGS1, MAPK9, GABRG3, LRRC8A, GSR, PYGB, CBFA2T3, BAAT, NPFFR2, SLC1A5, CSF1, PDE10A, JAML, SLC13A2, IL4I1, BMP5, ACVR2A, ADAP1, DNMT3A, PRPH, RDH10, GPR27, SLIT2, AKR1C3, POLE, NCF1, EPB41L2, ITFG2, MLYCD, CHRNA3, ADK, SLC8B1, S100A2, SLC36A1, OGA, MAOB, APOE, IARS1, RDH14, SULT2A1, KCNJ8, SLC6A9, KSR2, IL6, NHERF1, CALCB, KCNK6, EDA, SORCS3, NR1I2, CX3CR1, PARP1, VDAC2, PON1, GAL3ST1, GABRA1, NRG1, ADH1B, TRPA1, AK5, NCBP2, CACNG2, RLBP1, HACL2, NFKB1, KCNJ11, OPRK1, PIK3CD, S1PR5, COL3A1, LYZ, CXCR2, SC5D, TBPL1, NR0B1, NT5E, UBE2B, PAH, GLRA3, ADH4, SCN2B, IL13, ALDH1A3, PDE6B, CYB5R3, BCAT1, JUNB, MECR, HIF1AN, HDAC2, TAAR1, MED1, DERA, RRM1, JUN, RAG2, CDKN1A, HACL1, GLRB, CXCL3, HSPA5, CD40LG, HOMER1, THRB, SERPINB3, ALDH3B2, PLD3, SUCLA2, PKIA, AR, SUCLG2, GLYAT, RTN2, WNT11, CACNG1, ASPH, TCF3, ITCH, PTPN2, RAB3B, PDE3A, B4GALT1, OPN4, GABRB2, BHMT, PPAT, CDH8, PCOLCE, ATF6, NUDT15, WNT5A, RARA, TPO, CCM2L, KCNA7, IL2, SLC5A5, ATP5F1B, SCN2A, CACNA2D2, CHRNA6, KCNE2, GNMT, IRF1, PAX2, CACNA1C, PDE3B, BMAL2, EDN2, DLST, SERPINB7, SLC7A2, AARS1, ABCC9, CAV2, DHODH, ATF3, KMT2A, ORMDL2, ADSS1, NAPRT, TIMP1, UCN2, HTR3E, S100A9, NFX1, RTP1, GPD1L, OXCT1, DLD, CRYZ, MGAM, GLYATL1, SP3, CTSD, OAZ2, ABCG1, SLC38A7, TYR, DTYMK, DMGDH, REST, CEND1, AQP1, CD28, POLB, GSK3B, IL1A, TCN1, AIFM1, TNFAIP3, RAG1, WNT4, RGCC, ADORA1, TARS2, CHEK1, UHRF1, DNMT3B, COL7A1, RDH11, HAP1, CYP51A1, NOS2, APOA1, GFI1, SCN4B, CAD, PDGFB, PLOD2, FASLG, TNFRSF13C, DGAT2, AURKA, PRKAB2, AGXT, GRIA2, SLC38A3, MZB1, SLC6A3, KIT, OXNAD1, MYL2, FFAR1, ADAM17, NOTCH2, PRSS12, SH3GL2, MTNR1B, CNTNAP4, ADRA1A, PLA2G1B, HERC5, NCK2, IL2RA, GNAS, PPP3CA, PLAU, TNFSF13, SHANK3, ALDH1A2, STAT1, IL12B, CAPN3, ACP1, DHFR2, KDM5D, MET, SELP, ACP4, MIP, FBXO45, ATF5, ACP3, SLC17A7, OTC, PRMT1, PDE4A, BCL11B, KDM3A, GDPGP1, CCL3, CKMT1A, ITGAV, PARP10, IL5, FBP1, NR1H2, HSD17B2, DRD4, DRD3, C1QTNF1, LDLR, DAO, PLGRKT, PAOX, GRM7, LCT, PYGM, DHRS9, MEX3C, SDHAF2, ADCY6, SLC6A5, PRKDC, DNMT1, ADRB2, ADIPOQ, ACACB, LRAT, S100A8, GPBAR1, ABHD5, SOX15, NAV2, HPS4, SLC44A4, CTR9, GABRE, CBS, S100G, GDF5, PIK3R5, FLNA, LARS2, PLOD1, CHGA, MAPK8IP2, PTGER1, SLC7A3, MAPK3, ATF2, DRD2, UTS2, OXCT2, STIMATE, TYMP, AKAP12, CDC20, SCN1A, ABCC1, RRM2B, SCNN1B, ALOX5AP, LPL, ANKH, SPP1, RASA1, E2F1, CHRNB4, CRLF1, NT5M, HINT1, DCSTAMP, OGDHL, ALOX15B, CAV3, OPN5, FGF1, ODC1, NHERF2, GSS, MTR, SLC7A4, PPP1R1B, ADORA2B, UGCG, MYC, RAP1GAP, SCN11A, KYNU, SHANK1, GRIN2C, MSTN, GABRA5, ADRA1B, ATF1, SCGB1A1, PCCA, PODXL, DCK, F12, ACOT4, VTI1A, GRIN1, ARRB1, VCAM1, AZIN2, RXRG, IL10, EGLN2, WNK4, OXER1, ETHE1, ARID1A, CCNB1, ANAPC2, TH, KDR, ACSL3, NR1D1, MMP9, TLR8, SCN9A, SLC1A1, DRD5, GFER, PAXBP1, COMT, HDAC1, AMN, UROD, ECM1, TIRAP, WNT2, EGFR, GNAT1, SLC66A1, TALDO1, ADA2, MT-CO1, ENPP3, ADCY1, FASN, CXCL8, FARS2, TNFSF11, HOXA5, AQP8, DGUOK, NUFIP2, AMPD3, GH1, NR1H4, NPR3, TET1, NPPC, TLR9, SLC9A1, CD86, BMP4, HTR1B, SOAT2, GSTM2, HSD17B6, PPP3CB, TARS1, MAP4K4, RARS1, SLC6A8, MARCHF10, ARX, CKMT2, HSD3B2, PCYT1B, CYP27B1, CHRNA10, INS, ASRGL1, RNASE4, MC4R, SLC3A1, APOC2, SHMT2, COX4I1, ACSS2, ATP8B1, LTA, FOXP3, VKORC1L1, ALAS2, NQO1, HTR6, SP1, GUCY1B1, TYRP1, RPRD1A, CRACR2A, PPIF, CRP, CHUK, CYGB, BAX, PRKCA, NAPEPLD, LARP4B, PDE11A, F3, NEUROD2, RB1, CXCL13, APIP, RAB3A, ARRB2, POLG, ELOVL7, IL1RN, SRPK2, GLYR1, DAB2IP, DNAJA3, SLC8A3, E2F2, PHKG2, PIK3CA, CHRM1, DLG4, IYD, TRPV3, PLB1, FABP6, SREBF1, ZP4, SLC29A2, MTOR, TRIM28, ARR3, TERT, AOC1, LEP, WLS, NUDT1, CYP11B1, BDH1, SLC13A5, TLR4, GLYATL2, TOP2A, HSD17B11, EDN3, NT5C1A, SLC13A3, NRXN1, P2RX2, BMP1, GAS6, PCK1, PLD4, SERPINE1, THEM6, NKX3-1, PRKAA1, CNTN2, AVPR2, PDE6A, GRIA3, DHTKD1, PDE9A, CRYM, MAT1A, SLC18A1, ADIRF, EIF2B1, RAB7A, BNIP3, CAV1, EEA1, C2CD5, MMP28, CHRFAM7A, MTRR, COX5B, CACNA1D, SLC8A2, DCAF5, BICD1, TNFSF13B, SLC5A6, CHRNB2, CD47, LRTOMT, LCMT2, COX6C, SLC2A4, JDP2, IHH, CACNA1S, VEZF1, PRKCB, VKORC1, ITGB3, IFNG, GRIN2D, GRK5, ADH1A, IARS2, HPD, METRNL, PDE7B, FXYD2, AHCYL1, ACHE, HTR3C, PHB1, CASQ2, MT-ND6, GBA1, HTR3B, ACO2, PRPS1, SLC25A1, PDE5A, ATF7, EPO, COLQ, PDE7A, GNAI1, CXCL11, SIRT2, CDH11, SERPINF2, ECE1, HTR4, F7, MAOA, CYP2R1, ACY1, S100A12, NCK1, CCNA2, PTGER3, IDO1, SCN3B, CACNA2D1, KCNA2, ABL1, IKBKB, CYP1A2, FURIN, FOLR1, DPYD, SOAT1, PML, NPPA, NCKAP1L, SNTG2, ACAT1, LARS1, S100A4, COX7C, PHYH, VDR, POLE4, P4HTM, SLC5A8, AOC2, BAD, HIF1A, RNF207, IL1B, SLC25A12, CHDH, CXCL10, TBC1D32, KCNA4, TRPV6, TGFB2, ASL, UBC, SLC11A1, SUOX, SUCLG1, GAA, GRIA1, PDE4C, CYP2E1, ATIC, CXCR4, COX7A1, OAT, TAC1, NUDT9, PALM, LANCL2, RAF1, GPT2, ITPR3, GABRG1, SLC11A2, GNRH1, RET, AGRN, PIK3R2, CASP3, XDH, GRK2, DHRS4, PLA2R1, DPPA3, ARRDC3, BIRC5, ABCC4, MT-CO3, ATP23, ACSL4, KCNB1, FARSA, AGTR2, GRIN3B, ADRA2B, GPRASP1, IRX5, PDE8A, ACY3, HRC, COL27A1, OXT, PM20D2, FGF4, RINT1, ALDH3B1, AMD1, SCN3A, GABRQ, NQO2, HERPUD1, SIX1, HAS2, HTR2C, POR, CACNA1B, EDN1, HSF1, SLC3A2, CREBRF, RDH8, SYT2, RFK, OPRM1, TMLHE, ADI1, CMPK2, LIG4, MCL1, SDHC, MPO, NR3C1, CKMT1B, PIPOX, PPARD, BAK1, CYP1B1, KCNC3, IL4, NR1I3, MAP2K5, SAXO1, HSP90AA1, MTTP, MAT2A, NAMPT, KCNJ5, ENPP1, ALDH8A1, SLC1A4, ICAM1, HTR1A, HEG1, ATF4, GPER1, HMGA2, SGK1, DHRS2, CHRNB3, SLC47A1, AGTRAP, WNT2B, ADSS2, POLD1, CETN1, CNBP, NFKBIA, KCNJ3, RYR1, ITPR2, COLGALT1, PLAT, MMP3, NPEPPS, ACTN2, ALB, SEC14L4, GPR101, HPN, CALM3, HELB, UTS2R, ISYNA1, LAMP2, BCKDHA, PPP2CA, CAMK2G, HPX, TACR2, EGF, CHRNA4, ASNS, FOXA1, HRH1, ABCB1, GNA11, OSBPL8, MMP1, VDAC1, KIF14, TPH2, KCNJ10, DIO1, HDAC9, CSF2, KCNJ6, SLC18A2, GJA5, PHYKPL, GRIN3A, TRPV1, ACAD8, VAMP2, ORMDL1, MIF, SLC8A1, PTGS2, ATP2A1, UGT1A1, GLI3, PID1, TST, STX1A, IGF1R, AVPR1A, CHRNA7, CDC42, PCYT1A, SHBG, LHX6, GABRP, HMGCR, KARS1, TBX21, CAMLG, LRRC4B, SNCA, UCHL1, POU1F1, UNC93B1, DUOX2, OLR1, IGF2, MDM2, GABRA6, AP3D1, GBA2, PYGL, HSD17B1, COX7B, OAZ3, NOSTRIN, CYP2B6, USP7, ATP1A1, TNR, SLC7A8, LCMT1, ADRA2C, KCNH7, MAPK1, HIBADH, CES1, ACSS1, YWHAZ, OXTR, HTR2A, NFIB, GPRC5A, HTR7, GAMT, BCHE, GNAT2, GNA14, SLC16A12, MT3, PPARG, RGS2, MATN1, IL21, NOTCH1, OGDH, PGLS, PRKAA2, CACNA1H, GABRD, SH3GL3, COPG2, MAP2, LCN2, APOB, PPIA, COX10, HCN4, ACTN3, SCNN1A, HOPX, SLC1A3, ACADM, PSMD3, NEDD4L, DGKA, CYP4F2, CTCF, NOS1, DDC, SUCNR1, UGT8, SYK, PDE2A, STIM1, TPH1, STAP1, MYOD1, MAGI3, LTF, DKK3, ELK1, ANK2, SDHB, NPY2R, CXCL1, JAK3, CSK, TGFB1, NEFL, SPARC, ACADSB, RS1, OAZ1, GPLD1, AGT, TRPV5, KISS1, CRH, SMAD7, KCNQ1, PTGER4, CLDN4, SOX9, GABRB3, PLN, CARTPT, GABRB1, HSD3B1, IMPDH2, NFE2L2, ALDH3A2, DHFR, ANG, GALC, PRDM16, KCNA10, TMBIM6, SUMO1, PRKN, KCND3, SQOR, TOP1, LIAS, GNAO1, KL, SDCBP, CHRNA5, PPP2CB, NKX2-1, SLC5A7, MAPDA, UBR5, SLC7A11, BMP2, COL5A1, CACNB1, NMI, YBX3, CASP7, GRIN2B, FGF2, HSP90AB1, CACNA1G, EZR, FLNC, CAMK2D, GATM, XRCC4, CPLX2, CREB1, COX8A, RETSAT, UROS, SAMHD1, ELOVL6, PTGIS, CNR1, GRK6, SDC4, TRIM24, AARS2, BCKDHB, KHDRBS1, COL1A1, P4HA3, MSN, ANXA1, GSTM1, RBP1, MAGI1, MECOM, SDHA, MT-CO2, ENPP7, C5, EIF2AK1, GABRG2, PTK2B, HCRT, ARV1, GATC, OGFOD2, NR3C2, ALOX5, PIK3CB, ERBB3, PINK1, PLD2, BCL2L1, PC, FABP3, RHO, CRTAP, ELOVL1, SHH, PPP3R2, TRPV2, PGD, RARRES1, PHGDH, FADS1, SUGCT, P4HA2, PAICS, P3H3, S100A13, IDNK, TFAP2C, SLC26A6, FSCN1, NDOR1, ZNF219, TAB1, GRB2, TAF7, ZP3, ADTRP, CYP11A1, DGKI, CYSLTR1, TAT, RUNX2, STAR, IGF1, ROCK1, ERBB2, ADSL, CXCR1, PPARA, SST, MAPK14, SERPINH1, S100A1, KCNA1, NUF2, HRH3, SLC35G1, PNLIPRP2, FGF10, ACIN1, CYP27A1, PCSK9, ADRA2A, SEC14L3, F8A1, TXNRD1, LGALS3, LILRB1, PDE4B, CD63, PGR, AKR1C1, PIK3R3, TNNC1, OPRD1, DUT, CTNNBIP1, CD300A, DLL1, RARG, ESR2, RSAD2, EGLN3, CDK4, ENOPH1, RASSF1, COX6B1, MAS1, SOD1, FNDC5, HTR3A, ATP11C, KCNA6, ALDH2, PCCB, S100B, CLN3, CYP3A4, ALKBH3, TSPO, HTR1D, IVD, DCT, FARSB, FLOT1, RPS6KA4, GPM6B, HPRT1, TYMS, FOS, TP53, DMTN, ALAD, ZFPM1, MRI1, PCSK6, SCN7A, NCOA1, ADORA2A, CHKA, PRKAG2, NEDD4, RARB, NFS1, SPR, TNF, GABRA3, SPIDR, GCDH, CCN1, TAS1R1, AKT1, RXRB, IGFBP1, CYP4F11, MMUT, RIPK1, CALHM1, ALOX15, TRPM8, ABAT, OGFOD1, SHMT1, PDE6C, NAGS, GAL
Column: 41598_2025_31533_MOESM1_ESM.xlsx-Supplementary_Table_S2-Total_target_genes

Genes (5): ATP1B1, KYNU, AKR1C3, NQO1, PHGDH
Column: 41598_2025_31533_MOESM1_ESM.xlsx-Supplementary_Table_S4_KEGG-geneID

Paper: PMC12804807
